Paper: PMC9986671 (part 23 of 57)
Source: Rummagene, which extracts columns of genes from supplementary tables. Genes are given as human symbols even where the study used another organism, and not in the table's order.

Column: 41598_2023_30892_MOESM3_ESM.xlsx-GSE5281-Unnamed_1657
Caption: infection (Fig. 1a and Supplementary 1). Pathway Analysis of upregulated genes showed AGE-RAGE and p5**3**  Supplementary Information 3
Genes (5): DIP2A KIF22 MRPL48 NCDN TSEN15

Column: 41598_2023_30892_MOESM3_ESM.xlsx-GSE5281-Unnamed_1658
Caption: infection (Fig. 1a and Supplementary 1). Pathway Analysis of upregulated genes showed AGE-RAGE and p5**3**  Supplementary Information 3
Genes (5): EARS2 MEF2D MRPL46 NBPF1 USP34

Column: 41598_2023_30892_MOESM3_ESM.xlsx-GSE5281-Unnamed_1659
Caption: infection (Fig. 1a and Supplementary 1). Pathway Analysis of upregulated genes showed AGE-RAGE and p5**3**  Supplementary Information 3
Genes (5): CTDSPL2 IER2 NKTR PDRG1 PTGR2

Column: 41598_2023_30892_MOESM3_ESM.xlsx-GSE5281-Unnamed_1660
Caption: infection (Fig. 1a and Supplementary 1). Pathway Analysis of upregulated genes showed AGE-RAGE and p5**3**  Supplementary Information 3
Genes (5): DAPK1 ELAVL1 LRRC41 STX12 TRMT10B

Column: 41598_2023_30892_MOESM3_ESM.xlsx-GSE5281-Unnamed_1661
Caption: infection (Fig. 1a and Supplementary 1). Pathway Analysis of upregulated genes showed AGE-RAGE and p5**3**  Supplementary Information 3
Genes (5): MRPL44 PET100 SENP6 SOX12 STX18

Column: 41598_2023_30892_MOESM3_ESM.xlsx-GSE5281-Unnamed_1662
Caption: infection (Fig. 1a and Supplementary 1). Pathway Analysis of upregulated genes showed AGE-RAGE and p5**3**  Supplementary Information 3
Genes (5): EXOSC7 MZT2A SYTL2 TMEM101 USP9X

Column: 41598_2023_30892_MOESM3_ESM.xlsx-GSE5281-Unnamed_1663
Caption: infection (Fig. 1a and Supplementary 1). Pathway Analysis of upregulated genes showed AGE-RAGE and p5**3**  Supplementary Information 3
Genes (5): CLPP ENOSF1 LRRC20 PAK1 PIGB

Column: 41598_2023_30892_MOESM3_ESM.xlsx-GSE5281-Unnamed_1664
Caption: infection (Fig. 1a and Supplementary 1). Pathway Analysis of upregulated genes showed AGE-RAGE and p5**3**  Supplementary Information 3
Genes (5): EXOSC4 MRPL53 POLL PRR16 TMEM60

Column: 41598_2023_30892_MOESM3_ESM.xlsx-GSE5281-Unnamed_1665
Caption: infection (Fig. 1a and Supplementary 1). Pathway Analysis of upregulated genes showed AGE-RAGE and p5**3**  Supplementary Information 3
Genes (5): EXOSC9 MBLAC1 POLK SPSB3 YME1L1

Column: 41598_2023_30892_MOESM3_ESM.xlsx-GSE5281-Unnamed_1666
Caption: infection (Fig. 1a and Supplementary 1). Pathway Analysis of upregulated genes showed AGE-RAGE and p5**3**  Supplementary Information 3
Genes (5): CCT8 H1-2 PRR11 PSMA3 TMEM59

Column: 41598_2023_30892_MOESM3_ESM.xlsx-GSE5281-Unnamed_1667
Caption: infection (Fig. 1a and Supplementary 1). Pathway Analysis of upregulated genes showed AGE-RAGE and p5**3**  Supplementary Information 3
Genes (5): EXOSC3 MBLAC2 NOLC1 POLG PSMC3

Column: 41598_2023_30892_MOESM3_ESM.xlsx-GSE5281-Unnamed_1668
Caption: infection (Fig. 1a and Supplementary 1). Pathway Analysis of upregulated genes showed AGE-RAGE and p5**3**  Supplementary Information 3
Genes (5): CCT7 GOPC MRPL51 RIC8B USP47

Column: 41598_2023_30892_MOESM3_ESM.xlsx-GSE5281-Unnamed_1669
Caption: infection (Fig. 1a and Supplementary 1). Pathway Analysis of upregulated genes showed AGE-RAGE and p5**3**  Supplementary Information 3
Genes (5): CD55 DESI2 PSMA2 TERT ZNF211

Column: 41598_2023_30892_MOESM3_ESM.xlsx-GSE5281-Unnamed_1670
Caption: infection (Fig. 1a and Supplementary 1). Pathway Analysis of upregulated genes showed AGE-RAGE and p5**3**  Supplementary Information 3
Genes (5): CCT5 PTPMT1 TRNAU1AP VAMP1 ZBTB20

Column: 41598_2023_30892_MOESM3_ESM.xlsx-GSE5281-Unnamed_1671
Caption: infection (Fig. 1a and Supplementary 1). Pathway Analysis of upregulated genes showed AGE-RAGE and p5**3**  Supplementary Information 3
Genes (5): AASDHPPT ARID1B HBQ1 PIGL SAT1

Column: 41598_2023_30892_MOESM3_ESM.xlsx-GSE5281-Unnamed_1672
Caption: infection (Fig. 1a and Supplementary 1). Pathway Analysis of upregulated genes showed AGE-RAGE and p5**3**  Supplementary Information 3
Genes (5): CCT4 LATS1 SIVA1 VAMP4 YY1

Column: 41598_2023_30892_MOESM3_ESM.xlsx-GSE5281-Unnamed_1673
Caption: infection (Fig. 1a and Supplementary 1). Pathway Analysis of upregulated genes showed AGE-RAGE and p5**3**  Supplementary Information 3
Genes (5): LUC7L3 MIB2 PIGG SESN3 UPF3B

Column: 41598_2023_30892_MOESM3_ESM.xlsx-GSE5281-Unnamed_1675
Caption: infection (Fig. 1a and Supplementary 1). Pathway Analysis of upregulated genes showed AGE-RAGE and p5**3**  Supplementary Information 3
Genes (5): AP2B1 CDC7 LUC7L2 PIGF RUVBL1

Column: 41598_2023_30892_MOESM3_ESM.xlsx-GSE5281-Unnamed_1676
Caption: infection (Fig. 1a and Supplementary 1). Pathway Analysis of upregulated genes showed AGE-RAGE and p5**3**  Supplementary Information 3
Genes (5): GPN3 MCPH1 NLE1 SESN2 SRRT

Column: 41598_2023_30892_MOESM3_ESM.xlsx-GSE5281-Unnamed_1678
Caption: infection (Fig. 1a and Supplementary 1). Pathway Analysis of upregulated genes showed AGE-RAGE and p5**3**  Supplementary Information 3
Genes (5): DPAGT1 OVCA2 PIM3 TCF25 USP10

Column: 41598_2023_30892_MOESM3_ESM.xlsx-GSE5281-Unnamed_1679
Caption: infection (Fig. 1a and Supplementary 1). Pathway Analysis of upregulated genes showed AGE-RAGE and p5**3**  Supplementary Information 3
Genes (5): CLTB MIDN MRPL57 PIM2 POLDIP3

Column: 41598_2023_30892_MOESM3_ESM.xlsx-GSE5281-Unnamed_1680
Caption: infection (Fig. 1a and Supplementary 1). Pathway Analysis of upregulated genes showed AGE-RAGE and p5**3**  Supplementary Information 3
Genes (5): JADE1 SRP54 TM2D1 TMEM70 ZNF200

Column: 41598_2023_30892_MOESM3_ESM.xlsx-GSE5281-Unnamed_1681
Caption: infection (Fig. 1a and Supplementary 1). Pathway Analysis of upregulated genes showed AGE-RAGE and p5**3**  Supplementary Information 3
Genes (5): JADE2 PET117 TRIM8 UBALD1 USP11

Column: 41598_2023_30892_MOESM3_ESM.xlsx-GSE5281-Unnamed_1682
Caption: infection (Fig. 1a and Supplementary 1). Pathway Analysis of upregulated genes showed AGE-RAGE and p5**3**  Supplementary Information 3
Genes (5): FTSJ1 ING4 PSMA7 RGS5 WIZ

Column: 41598_2023_30892_MOESM3_ESM.xlsx-GSE5281-Unnamed_1683
Caption: infection (Fig. 1a and Supplementary 1). Pathway Analysis of upregulated genes showed AGE-RAGE and p5**3**  Supplementary Information 3
Genes (5): ING5 KHSRP MAPKAPK3 PSMB6 TM2D3

Column: 41598_2023_30892_MOESM3_ESM.xlsx-GSE5281-Unnamed_1684
Caption: infection (Fig. 1a and Supplementary 1). Pathway Analysis of upregulated genes showed AGE-RAGE and p5**3**  Supplementary Information 3
Genes (5): CSRP1 FRMD8 PSMB7 SLC30A5 TOB2

Column: 41598_2023_30892_MOESM3_ESM.xlsx-GSE5281-Unnamed_1685
Caption: infection (Fig. 1a and Supplementary 1). Pathway Analysis of upregulated genes showed AGE-RAGE and p5**3**  Supplementary Information 3
Genes (5): ANAPC5 ANXA6 IWS1 PSMB4 SSU72

Column: 41598_2023_30892_MOESM3_ESM.xlsx-GSE5281-Unnamed_1687
Caption: infection (Fig. 1a and Supplementary 1). Pathway Analysis of upregulated genes showed AGE-RAGE and p5**3**  Supplementary Information 3
Genes (5): GGA3 LRRC56 SUPT7L TIGD1 U2AF1L4

Column: 41598_2023_30892_MOESM3_ESM.xlsx-GSE5281-Unnamed_1689
Caption: infection (Fig. 1a and Supplementary 1). Pathway Analysis of upregulated genes showed AGE-RAGE and p5**3**  Supplementary Information 3
Genes (5): ATXN3 HNRNPUL2 NUDC REPS1 TMEM68

Column: 41598_2023_30892_MOESM3_ESM.xlsx-GSE5281-Unnamed_1690
Caption: infection (Fig. 1a and Supplementary 1). Pathway Analysis of upregulated genes showed AGE-RAGE and p5**3**  Supplementary Information 3
Genes (5): GEMIN7 PORCN PSMB1 PTCD3 TIGD7

Column: 41598_2023_30892_MOESM3_ESM.xlsx-GSE5281-Unnamed_1692
Caption: infection (Fig. 1a and Supplementary 1). Pathway Analysis of upregulated genes showed AGE-RAGE and p5**3**  Supplementary Information 3
Genes (5): CLPTM1 HYI PSMD10 TCF12 WTAP

Column: 41598_2023_30892_MOESM3_ESM.xlsx-GSE5281-Unnamed_1693
Caption: infection (Fig. 1a and Supplementary 1). Pathway Analysis of upregulated genes showed AGE-RAGE and p5**3**  Supplementary Information 3
Genes (5): AEN BAD GOT1 LEO1 PSMD11

Column: 41598_2023_30892_MOESM3_ESM.xlsx-GSE5281-Unnamed_1695
Caption: infection (Fig. 1a and Supplementary 1). Pathway Analysis of upregulated genes showed AGE-RAGE and p5**3**  Supplementary Information 3
Genes (5): B3GALT6 ITPKA NAP1L4 SRSF10 YTHDC2

Column: 41598_2023_30892_MOESM3_ESM.xlsx-GSE5281-Unnamed_1696
Caption: infection (Fig. 1a and Supplementary 1). Pathway Analysis of upregulated genes showed AGE-RAGE and p5**3**  Supplementary Information 3
Genes (5): PHLPP1 PSEN1 SH3YL1 YKT6 ZBTB11

Column: 41598_2023_30892_MOESM3_ESM.xlsx-GSE5281-Unnamed_1697
Caption: infection (Fig. 1a and Supplementary 1). Pathway Analysis of upregulated genes showed AGE-RAGE and p5**3**  Supplementary Information 3
Genes (5): BAX GGCT NKTR PDS5B TIMM13

Column: 41598_2023_30892_MOESM3_ESM.xlsx-GSE5281-Unnamed_1698
Caption: infection (Fig. 1a and Supplementary 1). Pathway Analysis of upregulated genes showed AGE-RAGE and p5**3**  Supplementary Information 3
Genes (5): BRD9 PDS5A PIN1 SSBP1 TRMT10C

Column: 41598_2023_30892_MOESM3_ESM.xlsx-GSE5281-Unnamed_1699
Caption: infection (Fig. 1a and Supplementary 1). Pathway Analysis of upregulated genes showed AGE-RAGE and p5**3**  Supplementary Information 3
Genes (5): ABCE1 PIN4 TMCO1 TOR1AIP1 WWOX

Column: 41598_2023_30892_MOESM3_ESM.xlsx-GSE36980-simpleName
Caption: infection (Fig. 1a and Supplementary 1). Pathway Analysis of upregulated genes showed AGE-RAGE and p5**3**  Supplementary Information 3
Genes (17): BHLHE40 BRCA1 CREB1 GABPA NRF1 PPARG RCOR1 REST SMAD4 SOX2 SP2 TAF1 TCF3 UBTF USF1 YY1 ZNF384

Column: 41598_2023_30892_MOESM3_ESM.xlsx-GSE36980-enrichedTargets
Caption: infection (Fig. 1a and Supplementary 1). Pathway Analysis of upregulated genes showed AGE-RAGE and p5**3**  Supplementary Information 3
Genes (14): CHIC1 CLPB CMAS DPYSL4 ENO2 FNBP4 GMFB NCKAP1 POP7 PPP4R2 SLC4A1AP TDRKH TFRC VPS29

Column: 41598_2023_30892_MOESM3_ESM.xlsx-GSE36980-Unnamed_7
Caption: infection (Fig. 1a and Supplementary 1). Pathway Analysis of upregulated genes showed AGE-RAGE and p5**3**  Supplementary Information 3
Genes (15): ALKBH5 ATF2 CACNA2D1 CAPNS1 CISD2 ENO1 FNBP1 GMFB IPO11 NOC2L POP4 PRKAR1A TAFA2 TFRC UXS1

Column: 41598_2023_30892_MOESM3_ESM.xlsx-GSE36980-Unnamed_8
Caption: infection (Fig. 1a and Supplementary 1). Pathway Analysis of upregulated genes showed AGE-RAGE and p5**3**  Supplementary Information 3
Genes (16): AKT3 ALKBH5 ALKBH6 BAZ2B CPNE4 DCAF5 ENO1 FNBP4 GHITM KIAA1586 NOC2L PIP4K2B POP4 RETREG2 RFX4 ZNF276

Column: 41598_2023_30892_MOESM3_ESM.xlsx-GSE36980-Unnamed_9
Caption: infection (Fig. 1a and Supplementary 1). Pathway Analysis of upregulated genes showed AGE-RAGE and p5**3**  Supplementary Information 3
Genes (16): ALKBH5 CAPNS1 FNBP4 GHITM ICAM5 LARS2 MTMR4 NPRL2 PSMD7 RBFOX1 RC3H2 RHOT1 SCAMP5 SKAP2 STMN2 ZNF12

Column: 41598_2023_30892_MOESM3_ESM.xlsx-GSE36980-Unnamed_10
Caption: infection (Fig. 1a and Supplementary 1). Pathway Analysis of upregulated genes showed AGE-RAGE and p5**3**  Supplementary Information 3
Genes (18): ALKBH5 CAPNS1 DPYSL4 EWSR1 FNBP1 FNBP4 MTCL3 PDGFA PIP5K1B PRKAR1A PRKCE PRKCI PSMD1 RC3H2 RPS6KA4 TPRG1L TSPYL1 ZNF25

Column: 41598_2023_30892_MOESM3_ESM.xlsx-GSE36980-Unnamed_11
Caption: infection (Fig. 1a and Supplementary 1). Pathway Analysis of upregulated genes showed AGE-RAGE and p5**3**  Supplementary Information 3
Genes (17): AFAP1 BAZ2B CIAO1 DNAAF2 DNTTIP2 EIF5 EWSR1 FNBP4 JTB ORAI2 PANX1 PPP4R4 PSMD7 RETREG2 SCAMP1 SCAMP5 ZNF12

Column: 41598_2023_30892_MOESM3_ESM.xlsx-GSE36980-Unnamed_12
Caption: infection (Fig. 1a and Supplementary 1). Pathway Analysis of upregulated genes showed AGE-RAGE and p5**3**  Supplementary Information 3
Genes (17): ATG5 CLOCK DPYSL4 EPB41L1 IFT80 JTB KNSTRN MAP1S PDYN PKIA PRKACB SKAP2 SMPD3 STARD7 TXNIP UBAP2L ZC3H12A

Column: 41598_2023_30892_MOESM3_ESM.xlsx-GSE36980-Unnamed_13
Caption: infection (Fig. 1a and Supplementary 1). Pathway Analysis of upregulated genes showed AGE-RAGE and p5**3**  Supplementary Information 3
Genes (18): ARF4 DYNC1LI1 EPC2 FNBP4 HEXIM1 HYOU1 KCNMB4 LARS2 MRPL15 PLBD2 PRKCE PTRH2 RBFOX1 RFX2 SHMT2 SLBP SMPD1 ZNF25

Column: 41598_2023_30892_MOESM3_ESM.xlsx-GSE36980-Unnamed_14
Caption: infection (Fig. 1a and Supplementary 1). Pathway Analysis of upregulated genes showed AGE-RAGE and p5**3**  Supplementary Information 3
Genes (17): BSN BTBD10 CAVIN2 CHID1 CINP HEXIM1 JOSD1 MCTS1 MRPL34 MRPS18C NPRL2 NYAP2 PLBD2 PRKCD SKAP2 TBPL1 UNC5A

Column: 41598_2023_30892_MOESM3_ESM.xlsx-GSE36980-Unnamed_15
Caption: infection (Fig. 1a and Supplementary 1). Pathway Analysis of upregulated genes showed AGE-RAGE and p5**3**  Supplementary Information 3
Genes (15): ARMC6 DUSP3 DUSP7 HEXIM1 MLLT11 MRPL18 MRPL40 NMT1 OAZ2 PDYN RBFOX1 RFX2 RRAGC SHMT1 TRUB2

Column: 41598_2023_30892_MOESM3_ESM.xlsx-GSE36980-Unnamed_16
Caption: infection (Fig. 1a and Supplementary 1). Pathway Analysis of upregulated genes showed AGE-RAGE and p5**3**  Supplementary Information 3
Genes (19): ARPP19 BTBD10 CHGB CRACR2A HYOU1 JOSD1 KNSTRN MTMR4 PKIA PSME3 PTRH2 RBFOX2 RFX4 SDAD1 SFXN1 SLC39A10 TBPL1 TPRG1L ZNF25

Column: 41598_2023_30892_MOESM3_ESM.xlsx-GSE36980-Unnamed_17
Caption: infection (Fig. 1a and Supplementary 1). Pathway Analysis of upregulated genes showed AGE-RAGE and p5**3**  Supplementary Information 3
Genes (19): ASPHD1 ATL3 BLOC1S6 COPS7A CUTA DEDD2 DZIP3 GRPEL1 HSPE1-MOB4 MED16 MED24 MRPL45 MTMR9 NMT1 RHOT1 SFXN1 UNC13A VOPP1 VPS25

Column: 41598_2023_30892_MOESM3_ESM.xlsx-GSE36980-Unnamed_18
Caption: infection (Fig. 1a and Supplementary 1). Pathway Analysis of upregulated genes showed AGE-RAGE and p5**3**  Supplementary Information 3
Genes (17): ACSL6 ANAPC13 ATG5 ATL1 CDK17 DZIP3 MRPL15 MRPL16 MRPL28 NUDT22 PAFAH1B1 PIP5K1B PLBD2 PSME3 SNX10 THY1 ZNF48

Column: 41598_2023_30892_MOESM3_ESM.xlsx-GSE36980-Unnamed_19
Caption: infection (Fig. 1a and Supplementary 1). Pathway Analysis of upregulated genes showed AGE-RAGE and p5**3**  Supplementary Information 3
Genes (18): AGAP3 CENPV COPS7B CTF1 DUSP3 EIF5 EIF5A2 MAPK8IP2 MRPL18 NAA50 NUDT21 PRKAR2B PTRH2 RREB1 SHMT1 SLC39A10 TCP11L1 ZNF48

Column: 41598_2023_30892_MOESM3_ESM.xlsx-GSE36980-Unnamed_20
Caption: infection (Fig. 1a and Supplementary 1). Pathway Analysis of upregulated genes showed AGE-RAGE and p5**3**  Supplementary Information 3
Genes (18): CINP DCBLD1 DUSP3 EIF6 GABRG2 GRIN2A GRPEL2 HSPA4L LRRC2 MTMR4 NDFIP1 ODC1 PAFAH1B1 PHC1 PTRH2 RHOT1 SNX16 VPS26A

Column: 41598_2023_30892_MOESM3_ESM.xlsx-GSE36980-Unnamed_21
Caption: infection (Fig. 1a and Supplementary 1). Pathway Analysis of upregulated genes showed AGE-RAGE and p5**3**  Supplementary Information 3
Genes (17): ATG5 CACUL1 CIAO1 ETNK1 FBXO28 GRIN2B HOMER1 HSPH1 MAPK8IP1 MRPL57 NEFL RAD21 RHOT1 RREB1 SFXN3 TOMM40L TRUB1

Column: 41598_2023_30892_MOESM3_ESM.xlsx-GSE36980-Unnamed_22
Caption: infection (Fig. 1a and Supplementary 1). Pathway Analysis of upregulated genes showed AGE-RAGE and p5**3**  Supplementary Information 3
Genes (18): EIF5 FBH1 GNPAT HEXIM1 HSPE1-MOB4 HSPH1 MAD2L1BP MED28 MRPL30 NMT1 PAFAH1B1 PET117 PRKAR2A RIPK3 SELENOI SNX2 TRUB2 YPEL1

Column: 41598_2023_30892_MOESM3_ESM.xlsx-GSE36980-Unnamed_23
Caption: infection (Fig. 1a and Supplementary 1). Pathway Analysis of upregulated genes showed AGE-RAGE and p5**3**  Supplementary Information 3
Genes (18): ASPHD1 AVL9 CDC6 DHX33 ELOVL6 FBXO28 GET1 HEXIM1 HSPE1-MOB4 KCNMB2 MED24 MRPL37 MTCH1 NDFIP1 NRAS RIMBP3 SFXN1 TXNDC9

Column: 41598_2023_30892_MOESM3_ESM.xlsx-GSE36980-Unnamed_24
Caption: infection (Fig. 1a and Supplementary 1). Pathway Analysis of upregulated genes showed AGE-RAGE and p5**3**  Supplementary Information 3
Genes (18): ABCA3 DUSP6 EDEM3 FBXO45 GABRB3 HMOX2 MAP3K9 NAB2 ODC1 PAFAH1B1 PLBD2 PSMF1 SNX10 SNX17 SNX27 TIMCC TMEM53 YPEL5

Column: 41598_2023_30892_MOESM3_ESM.xlsx-GSE36980-Unnamed_25
Caption: infection (Fig. 1a and Supplementary 1). Pathway Analysis of upregulated genes showed AGE-RAGE and p5**3**  Supplementary Information 3
Genes (19): ATP6V1C1 BDH2 CADM3 CCDC6 FBXO21 FBXW7 HSPE1-MOB4 LRRC47 MFN2 MRPL28 MRPL30 RMDN3 TMEM53 TPH2 TRUB1 UBE2D3 UPF2 UQCRH ZBTB35

Column: 41598_2023_30892_MOESM3_ESM.xlsx-GSE36980-Unnamed_26
Caption: infection (Fig. 1a and Supplementary 1). Pathway Analysis of upregulated genes showed AGE-RAGE and p5**3**  Supplementary Information 3
Genes (18): ATL1 BEX1 CADM1 CPEB3 DUSP3 EXOSC10 FBXW7 GSTO1 HSP90B1 MAD2L1BP MRPL28 MTCH1 NAB2 SFXN3 SNX16 TINAGL1 TRUB2 VMAC

Column: 41598_2023_30892_MOESM3_ESM.xlsx-GSE36980-Unnamed_27
Caption: infection (Fig. 1a and Supplementary 1). Pathway Analysis of upregulated genes showed AGE-RAGE and p5**3**  Supplementary Information 3
Genes (18): AVL9 CENPN EIF1AD EIF1AX FBXO28 GPR12 L1CAM LRRC1 NMT1 NYAP2 RPAIN SEZ6 SLC39A10 SPOP SRSF5 TOMM40L UBE2D1 ZSWIM1

Column: 41598_2023_30892_MOESM3_ESM.xlsx-GSE36980-Unnamed_28
Caption: infection (Fig. 1a and Supplementary 1). Pathway Analysis of upregulated genes showed AGE-RAGE and p5**3**  Supplementary Information 3
Genes (18): COQ10B CTNNBIP1 DPH2 ETFRF1 EXOSC10 FBXO21 FBXO45 HYOU1 L1CAM MED31 MLLT11 PAK1IP1 PSMA5 TCP11L1 UROD UTP25 YPEL5 ZBED11

Column: 41598_2023_30892_MOESM3_ESM.xlsx-GSE36980-Unnamed_29
Caption: infection (Fig. 1a and Supplementary 1). Pathway Analysis of upregulated genes showed AGE-RAGE and p5**3**  Supplementary Information 3
Genes (18): ARF4 ATP11B CDC42SE2 CLTC DGAT1 DUSP6 DUSP7 FBXO28 FBXO42 FXYD5 MYOF PGK1 PSMG3 RABIF RIMKLA SNX27 YPEL2 ZSWIM1

Column: 41598_2023_30892_MOESM3_ESM.xlsx-GSE36980-Unnamed_30
Caption: infection (Fig. 1a and Supplementary 1). Pathway Analysis of upregulated genes showed AGE-RAGE and p5**3**  Supplementary Information 3
Genes (19): ARF1 BRIX1 CASD1 DDB2 DUSP6 FARSA FBH1 FBXW7 MFN2 MPV17L2 MRPL37 NOP16 PIGS PSMB7 PTRH2 SCN3B TAOK2 UBE2D3 WDR47

Column: 41598_2023_30892_MOESM3_ESM.xlsx-GSE36980-Unnamed_31
Caption: infection (Fig. 1a and Supplementary 1). Pathway Analysis of upregulated genes showed AGE-RAGE and p5**3**  Supplementary Information 3
Genes (16): ARF1 ARF4 ATP6V0A1 BNIP3L CENPN CLTC EPB41L4B FBXO11 FBXW7 ITPKB MED28 MRPL37 NEK9 RAPGEF1 SESN3 UROS

Column: 41598_2023_30892_MOESM3_ESM.xlsx-GSE36980-Unnamed_32
Caption: infection (Fig. 1a and Supplementary 1). Pathway Analysis of upregulated genes showed AGE-RAGE and p5**3**  Supplementary Information 3
Genes (19): AACS ADK AIFM2 CASD1 ECSIT EIF1AX FBXO34 FBXW7 GPR26 KCNMA1 NOP16 NUDT21 PSMB3 PTPRN2 SIRAL1 SLC25A40 SLC29A4 SRCIN1 TMEFF2

Column: 41598_2023_30892_MOESM3_ESM.xlsx-GSE36980-Unnamed_33
Caption: infection (Fig. 1a and Supplementary 1). Pathway Analysis of upregulated genes showed AGE-RAGE and p5**3**  Supplementary Information 3
Genes (17): AP2M1 EIF1AX FAM78B FBXO33 HARS1 HPS5 KCNC2 LMBR1 MRPL34 RAPGEF1 RINT1 SIRAL1 SLC27A4 SLC49A4 SMG7 SNX17 TUBA4A

Column: 41598_2023_30892_MOESM3_ESM.xlsx-GSE36980-Unnamed_34
Caption: infection (Fig. 1a and Supplementary 1). Pathway Analysis of upregulated genes showed AGE-RAGE and p5**3**  Supplementary Information 3
Genes (19): ACAD9 ATP11B CACUL1 CLPTM1L DUSP3 FSCN1 GLT1D1 MEF2D MRPL40 PLCB1 SIRAL1 SRSF5 ST8SIA3 TAOK2 TCP11L1 TMEM163 TXNDC9 VMAC YRDC

Column: 41598_2023_30892_MOESM3_ESM.xlsx-GSE36980-Unnamed_35
Caption: infection (Fig. 1a and Supplementary 1). Pathway Analysis of upregulated genes showed AGE-RAGE and p5**3**  Supplementary Information 3
Genes (18): ARPC2 ATL3 BYSL CACYBP CCDC6 CEP68 CHN2 FBXO45 LRCH4 LY6E MMP24 MRPL47 MSH2 NKRF RAB39A SRSF5 SRSF8 TRUB2

Column: 41598_2023_30892_MOESM3_ESM.xlsx-GSE36980-Unnamed_36
Caption: infection (Fig. 1a and Supplementary 1). Pathway Analysis of upregulated genes showed AGE-RAGE and p5**3**  Supplementary Information 3
Genes (17): ABRACL ANXA2 ARL6 DYNLL1 GABRA2 GET1 KPNB1 L1CAM MTCH1 NEFL NIPA2 NOP53 NUDT21 PTEN TXNDC9 UQCRB UQCRH

Column: 41598_2023_30892_MOESM3_ESM.xlsx-GSE36980-Unnamed_37
Caption: infection (Fig. 1a and Supplementary 1). Pathway Analysis of upregulated genes showed AGE-RAGE and p5**3**  Supplementary Information 3
Genes (19): CEP63 CLPTM1L CREBL2 CREM DLGAP1 EMP1 ETFB FBXO28 HSPA13 JOSD1 LRRC41 MDH1 PEX5L SMYD2 SNX30 STK39 TXNDC9 UQCRB ZNF70

Column: 41598_2023_30892_MOESM3_ESM.xlsx-GSE36980-Unnamed_38
Caption: infection (Fig. 1a and Supplementary 1). Pathway Analysis of upregulated genes showed AGE-RAGE and p5**3**  Supplementary Information 3
Genes (16): ARL5B ATG101 CREM DUSP7 DYNLL1 FBXO21 FBXO45 GRIN3A KCNB2 MACO1 MICU1 NEFM NREP PET117 PTEN SLC36A1

Column: 41598_2023_30892_MOESM3_ESM.xlsx-GSE36980-Unnamed_39
Caption: infection (Fig. 1a and Supplementary 1). Pathway Analysis of upregulated genes showed AGE-RAGE and p5**3**  Supplementary Information 3
Genes (17): BCAS3 DDB2 DLGAP3 FBXO42 G3BP2 NCOR2 NRAS PORCN PSMA5 PTMA SPOP TMEM120B UQCRH UROD XKR4 YAF2 YPEL2

Column: 41598_2023_30892_MOESM3_ESM.xlsx-GSE36980-Unnamed_40
Caption: infection (Fig. 1a and Supplementary 1). Pathway Analysis of upregulated genes showed AGE-RAGE and p5**3**  Supplementary Information 3
Genes (18): BLCAP CACUL1 CSE1L DGAT1 DLGAP2 FBXO42 G3BP2 MBIP NCOR2 NHSL3 PAIP2 PIGB PSMB3 RABGGTB SCN2A SLX9 TOP1 YRDC

Column: 41598_2023_30892_MOESM3_ESM.xlsx-GSE36980-Unnamed_41
Caption: infection (Fig. 1a and Supplementary 1). Pathway Analysis of upregulated genes showed AGE-RAGE and p5**3**  Supplementary Information 3
Genes (17): AHSA1 API5 ARL4D CCNDBP1 CINP COP1 DLGAP4 EIF1AX IP6K1 IP6K2 ITPKB LRCH4 MPV17L2 NAPA PCSK2 ROCK2 WWOX

Column: 41598_2023_30892_MOESM3_ESM.xlsx-GSE36980-Unnamed_42
Caption: infection (Fig. 1a and Supplementary 1). Pathway Analysis of upregulated genes showed AGE-RAGE and p5**3**  Supplementary Information 3
Genes (18): AFTPH CASD1 COP1 DLD ETF1 ETNK1 FBXO31 FBXO34 IP6K2 KCND3 NOP16 PPP1R13B PTPRT RUVBL2 SRF TMEM65 USP9X WDR26

Column: 41598_2023_30892_MOESM3_ESM.xlsx-GSE36980-Unnamed_43
Caption: infection (Fig. 1a and Supplementary 1). Pathway Analysis of upregulated genes showed AGE-RAGE and p5**3**  Supplementary Information 3
Genes (18): AP2S1 API5 GAPDH HPS5 HSP90AB1 MANEAL PAFAH1B1 PCSK1 RILPL2 SIRAL1 SNAP47 SRM TOM1 TTLL4 UROS YPEL2 YPEL5 ZDHHC23

Column: 41598_2023_30892_MOESM3_ESM.xlsx-GSE36980-Unnamed_44
Caption: infection (Fig. 1a and Supplementary 1). Pathway Analysis of upregulated genes showed AGE-RAGE and p5**3**  Supplementary Information 3
Genes (18): ANKRD52 COX4I1 CYB561 CYRIB FBXO31 FBXO33 FOXRED1 MAP3K9 PET117 PSMA2 PTEN PTPRR SNX16 SRF SRSF5 TRUB1 UTP25 ZNRF1

Column: 41598_2023_30892_MOESM3_ESM.xlsx-GSE36980-Unnamed_45
Caption: infection (Fig. 1a and Supplementary 1). Pathway Analysis of upregulated genes showed AGE-RAGE and p5**3**  Supplementary Information 3
Genes (19): ARPC2 ATP8A2 BLTP3B CCDC85B CENPN FBH1 FBXO31 FUNDC1 NRSN1 OAT PGRMC2 PTEN RAPGEF1 SRM SRSF8 TCP1 UBQLN1 USP9X YRDC

Column: 41598_2023_30892_MOESM3_ESM.xlsx-GSE36980-Unnamed_46
Caption: infection (Fig. 1a and Supplementary 1). Pathway Analysis of upregulated genes showed AGE-RAGE and p5**3**  Supplementary Information 3
Genes (18): ATL3 CCDC85B CHST1 CLPTM1L DMXL2 FEM1B FRY GET3 KCNC2 LRCH4 MPC2 NUDT21 RBX1 SUMO3 TXNL1 UPP1 UQCRB YPEL5

Column: 41598_2023_30892_MOESM3_ESM.xlsx-GSE36980-Unnamed_47
Caption: infection (Fig. 1a and Supplementary 1). Pathway Analysis of upregulated genes showed AGE-RAGE and p5**3**  Supplementary Information 3
Genes (19): ATL1 BCAP31 BCAT1 CHP1 CLPTM1L CREBL2 EEF1AKMT3 EFR3B FGF1 HTT LRCH4 ME2 MTCH1 PTEN PTPRN RINT1 SNX17 TRIM37 TRIM44

Column: 41598_2023_30892_MOESM3_ESM.xlsx-GSE36980-Unnamed_48
Caption: infection (Fig. 1a and Supplementary 1). Pathway Analysis of upregulated genes showed AGE-RAGE and p5**3**  Supplementary Information 3
Genes (19): ALAS1 AREL1 ARL5B CCDC6 FAM13B FBXO45 FEM1B HSPA13 MIEF1 NUMA1 PINK1 PRCC RBM14-RBM4 SEZ6 SLC7A14 SLC8A1 SYNGR2 TENT5B YAF2

Column: 41598_2023_30892_MOESM3_ESM.xlsx-GSE36980-Unnamed_49
Caption: infection (Fig. 1a and Supplementary 1). Pathway Analysis of upregulated genes showed AGE-RAGE and p5**3**  Supplementary Information 3
Genes (19): ACTR3 ARL5B ATP9A CDH8 DGAT1 EIF3M GLRA2 MYO1C NRAS PCYOX1L PEF1 PSMB6 RABGGTB SARAF SNAP23 TMEM181 UBE2D3 UQCRH USP9X

Column: 41598_2023_30892_MOESM3_ESM.xlsx-GSE36980-Unnamed_50
Caption: infection (Fig. 1a and Supplementary 1). Pathway Analysis of upregulated genes showed AGE-RAGE and p5**3**  Supplementary Information 3
Genes (19): ATG101 B4GALNT1 BCAS2 CERK EIF3I ETF1 FBXO11 FBXO42 GLRA3 GTF2H1 KCNJ6 MATCAP2 MTCH1 NAB2 PPP6R1 PSMB3 PSMB5 SLC35F1 SMIM14

Column: 41598_2023_30892_MOESM3_ESM.xlsx-GSE36980-Unnamed_51
Caption: infection (Fig. 1a and Supplementary 1). Pathway Analysis of upregulated genes showed AGE-RAGE and p5**3**  Supplementary Information 3
Genes (18): ACP1 AHSA1 BRIX1 ECSIT GOLIM4 GRB2 HSP90AA1 LEO1 MBIP OCIAD1 PER2 PIEZO1 PLPBP PSMB2 SRSF5 TNR TOP1 TRIM36

Column: 41598_2023_30892_MOESM3_ESM.xlsx-GSE36980-Unnamed_52
Caption: infection (Fig. 1a and Supplementary 1). Pathway Analysis of upregulated genes showed AGE-RAGE and p5**3**  Supplementary Information 3
Genes (19): ANKRD54 BRIX1 EPC2 ETF1 GAPDH IP6K1 KCNK1 KPNB1 MFN2 MRPS12 PIM2 PPP1R16B PSMB2 RAD23B SMPD3 SNAP29 STUB1 UROD YPEL1

Column: 41598_2023_30892_MOESM3_ESM.xlsx-GSE36980-Unnamed_53
Caption: infection (Fig. 1a and Supplementary 1). Pathway Analysis of upregulated genes showed AGE-RAGE and p5**3**  Supplementary Information 3
Genes (19): ADAM23 ATRN BRPF3 CACYBP CCDC92 CCNYL1 CSNK1G2 FRMD4A GATC IP6K1 LTV1 MATCAP2 PCLO RABAC1 SLC25A36 SMIM14 SRF TXNL4A UBQLN1

Column: 41598_2023_30892_MOESM3_ESM.xlsx-GSE36980-Unnamed_54
Caption: infection (Fig. 1a and Supplementary 1). Pathway Analysis of upregulated genes showed AGE-RAGE and p5**3**  Supplementary Information 3
Genes (19): ACTN1 ACTR8 AK2 ERRFI1 ETF1 FIG4 GOT2 GTPBP10 IP6K2 KHNYN MEF2D MMP24 PEX26 RABAC1 TFB2M TOM1 TOM1L2 TXNL1 YPEL5

Column: 41598_2023_30892_MOESM3_ESM.xlsx-GSE36980-Unnamed_55
Caption: infection (Fig. 1a and Supplementary 1). Pathway Analysis of upregulated genes showed AGE-RAGE and p5**3**  Supplementary Information 3
Genes (19): ATP11B DGKI EXTL3 FBXO42 GGCT KPNA3 LDLRAD4 MDH1 NOP16 PTMA RABGGTB RCHY1 RLIM SLC25A4 SNRPD1 TMED2 TRIB1 UBE2D3 XTBD1

Column: 41598_2023_30892_MOESM3_ESM.xlsx-GSE36980-Unnamed_56
Caption: infection (Fig. 1a and Supplementary 1). Pathway Analysis of upregulated genes showed AGE-RAGE and p5**3**  Supplementary Information 3
Genes (19): BAG4 CDC26 FBXO11 FOXRED1 INSIG2 LAMTOR3 NEFM OCIAD1 PIN1 SLC25A46 SLU7 SRF SYNGR2 TOMM20 TOP1 TP53I11 TRIM28 UROS UTP3

Column: 41598_2023_30892_MOESM3_ESM.xlsx-GSE36980-Unnamed_57
Caption: infection (Fig. 1a and Supplementary 1). Pathway Analysis of upregulated genes showed AGE-RAGE and p5**3**  Supplementary Information 3
Genes (19): ARHGDIA B4GALNT1 BNIP3L BYSL CDC42 CYRIB DISP2 EPC2 HPS5 LRCH4 PBXIP1 PSD RASAL2 RBPMS SNAP47 SSNA1 TRIM23 TRIM28 WNT7B

Column: 41598_2023_30892_MOESM3_ESM.xlsx-GSE36980-Unnamed_58
Caption: infection (Fig. 1a and Supplementary 1). Pathway Analysis of upregulated genes showed AGE-RAGE and p5**3**  Supplementary Information 3
Genes (19): ARL15 ARPC2 BTBD3 CANT1 CDC42 COX5B EPHA4 FAM216A FBXO31 GSPT1 KPNA2 MAP3K9 NUDT21 ONECUT2 PRMT8 RAB35 STAT5A UBQLN1 VPS33A

Column: 41598_2023_30892_MOESM3_ESM.xlsx-GSE36980-Unnamed_59
Caption: infection (Fig. 1a and Supplementary 1). Pathway Analysis of upregulated genes showed AGE-RAGE and p5**3**  Supplementary Information 3
Genes (19): AP2M1 APOM BCAS3 COPS8 CSRNP2 GTPBP10 ISLR2 KPNA2 LRRC8B MANEAL NHP2 PDCL3 PLXNA2 PSMC3 SIRAL1 SLC36A4 SNAP25 SPNS2 SUB1

Column: 41598_2023_30892_MOESM3_ESM.xlsx-GSE36980-Unnamed_60
Caption: infection (Fig. 1a and Supplementary 1). Pathway Analysis of upregulated genes showed AGE-RAGE and p5**3**  Supplementary Information 3
Genes (18): BNIP3L CDC42 DHX9 FBXW7 FSCN1 HNRNPA0 KATNB1 MBIP NTAN1 NUMA1 PLEKHM3 PPIA RBX1 SH3RF1 SNX16 SYP TFAP4 TRIB1

Column: 41598_2023_30892_MOESM3_ESM.xlsx-GSE36980-Unnamed_61
Caption: infection (Fig. 1a and Supplementary 1). Pathway Analysis of upregulated genes showed AGE-RAGE and p5**3**  Supplementary Information 3
Genes (19): AP3B2 ARL8B CSNK1G3 FOXK2 KCNH7 KLHL12 KLHL7 NDUFAF1 NTNG1 PSMC4 PTEN PTMS SARAF SMYD2 SNAP23 TXNL1 UBQLN1 UQCRH XTBD1

Column: 41598_2023_30892_MOESM3_ESM.xlsx-GSE36980-Unnamed_62
Caption: infection (Fig. 1a and Supplementary 1). Pathway Analysis of upregulated genes showed AGE-RAGE and p5**3**  Supplementary Information 3
Genes (19): ACP1 ACTR1A CDC5L DVL2 EGR3 ETNK1 KLHL8 NDUFAF1 PAK1IP1 PFKFB2 PTEN RPF2 SLC36A4 SRGAP3 SUPT16H SYN1 TRIM37 VPS33A ZNF621

Column: 41598_2023_30892_MOESM3_ESM.xlsx-GSE36980-Unnamed_63
Caption: infection (Fig. 1a and Supplementary 1). Pathway Analysis of upregulated genes showed AGE-RAGE and p5**3**  Supplementary Information 3
Genes (19): BCAS2 BRK1 COX7C HNRNPA0 IP6K1 LRRC4C MRPS11 MYO5C NECAP1 NPTX1 OLFM1 PPP3CB PRDM4 PTPN4 SEZ6 TAOK2 TMEM123 TXNL1 UBALD1
